Paper: PMC5849039
Gene lists read by software from the paper's tables and supplementary files (Rummagene). Names were converted to human gene symbols, whatever the organism studied; row order is not kept.

Column: 41419_2017_26_MOESM4_ESM.docx-0-Gene_Symbol
Caption: Supplementary Table 3
Genes (82): CRADD PYCARD LTBR CASP3 BFAR NOD1 TP53 IGF1R TNFRSF11B BIRC5 BNIP3L NAIP TNFRSF25 BIRC6 TNFRSF9 NOL3 CD27 BID IL10 AIFM1 BIRC3 TNF CASP9 TNFRSF1A TRADD CIDEB CASP6 TRAF2 ABL1 TRAF3 CD70 TNFRSF21 BCL2L11 CASP5 BAG1 RIPK2 BAX BIK NFKB1 BAK1 APAF1 BCL10 TP73 BRAF GADD45A DFFA BCL2L2 CASP8 CASP10 BCL2L1 BNIP2 TNFRSF10B FAS BCL2 TNFSF8 BIRC2 TNFRSF10A CASP4 BAG3 BCL2A1 CASP14 FASLG CASP1 MCL1 BAD CD40 CASP7 FADD AKT1 CYCS CASP2 CD40LG LTA CIDEA TNFRSF1B BCL2L10 DAPK1 XIAP HRK BNIP3 TNFSF10 CFLAR
